Gene lists read by software from the paper's tables and supplementary files (Rummagene). Names were converted to human gene symbols, whatever the organism studied; row order is not kept.

Genes (5): DTL, E2F2, HDAC4, MMP13, RECK
Column: SRCM2012-359739.nxml--MicroRNA_targets_in_OS
Caption: this review, we summarize the current knowledge regarding the involvement of miRNAs in OS (**Table 1**)  List of microRNAs involved in regulation of OSCDK6, E2F3, Cyclin E2, BCL2E2F2CDKN1A/p21HDAC4DTLN/DRECKMET, mTOR, STAT3, MCL-1, BCL-XMMP-13

Paper: PMC3329862
